Gene lists read by software from the paper's tables and supplementary files (Rummagene). Names were converted to human gene symbols, whatever the organism studied; row order is not kept.

Genes (24): ABR, VKORC1L1, ADPRHL1, GSG1, HNRNPA2B1, BEGAIN, KSR1, GLUL, MYO18A, HECTD4, IMPDH1, AAK1, EPB41L3, NPLOC4, EPB41, TPST2, NCAM1, KHDRBS3, HNRNPUL1, HNRNPUL2, SORBS2, SORBS1, EPB41L1, EIF4G3
Column: ieru-12-579.nxml--Gene
Caption: coding regions are extensions to existing gene models rather than new coding genes (see **Table 1**)  A list of the novel coding regions identified from the Pandey analysis by more than one peptide that is not already annotated in one of the main genome databasesAAK1ABRAIM1BEGAINEIF4G3GLULHECTD4HNRNPA2B1KHDRBS3KSR1NPLOC4TPST2VKORC1L1ADPRHL1EPB41EPB41L1EPB41L3MYO18ANCAM1SORBS1SORBS2GSG1HNRNPUL1HNRNPUL2IMPDH1LOC100421372

Paper: PMC4732427
